Paper: PMC13752567
Source: Rummagene, which extracts columns of genes from supplementary tables. Genes are given as human symbols even where the study used another organism, and not in the table's order.

Column: v1.xml-Table_4-Protein
Genes (6): APOE APOL1 APOM ORM2 SAA4 TTR

Column: Supplementary_file_1.DOCX-0-Supplementary_Table_1_Characteristics_of_differentially_expressed_proteins_between_the_GDM_and_control_groups_1
Genes (32): ACTN1 APMAP APOA5 APOE APOL1 APOM BPIFB1 C2CD2L CD151 CXCL12 ENO1 GPRC6A KRT2 KRT5 KRT6A KRT6B KRT78 LTF LYZ MASP2 ORM2 PRSS1 RAB40B RBP4 SAA4 SLK SLPI SYT5 TCEAL6 TTR UBB VEGFA

Column: Supplementary_file_1.DOCX-1-Supplementary_Table_2_Selection_frequency_of_candidate_proteins_across_the_39_outer_iterations_of_leave-one-matched-pair-out_nested_LASSO
Genes (33): ACTN1 AGT APCS APOC2 APOL1 BPIFB1 C1QTNF4 C2CD2L CD151 CXCL12 GPRC6A LCAT LGALS3BP LTF LYZ MASP2 ORM2 PCYOX1 PRSS1 RAB40B RFC1 SAA4 SERPINA6 SERPINA7 SHROOM3 SLK SLPI SPP2 SYT5 TCEAL6 TGFBI TTR VEGFA
